Paper: PMC11209595
Source: Rummagene, which extracts columns of genes from supplementary tables. Genes are given as human symbols even where the study used another organism, and not in the table's order.

Column: vetsci-11-00262.nxml-Table_1-Gene
Genes (13): TLR2, FAS, NOX1, CFLAR, TLR1, BCL2L1, TLR6, CASP9, BAX, CASP3, SOD1, CYBA, BCL2
